Source: Rummagene, which extracts columns of genes from supplementary tables. Genes are given as human symbols even where the study used another organism, and not in the table's order.

Genes (10): ZBTB45, ZNF512B, TADA2B, NFRKB, FOXN3, ZBTB4, FOXP4, MTA1, ZNF142, ZNF646
Column: fcell-10-1020490.pdf-2-Pink_2; fcell-10-1020490.nxml--Pink_2
Caption: The top 10 TFs with the highest connectivity in each module are shown in **Table 1**  Transcription factor with the highest connectivity within the significant module related to the stagePOU5F1ZNF581GTF3AHMGA1BATF3ZNF592ZNF511TEAD4ZNF764MBD3

Genes (9): ZSCAN5A, ID3, ZSCAN5C, ID2, LEUTX, KLF18, HES1, ZNF705A, DLX5
Column: fcell-10-1020490.pdf-2-Purple_4; fcell-10-1020490.nxml--Purple_4

Genes (10): FOXN2, ZNF735, KLF17, TPRX1, ZBTB11, MYC, ZNF679, KLF10, ZNF473, ZNF394
Column: fcell-10-1020490.pdf-2-Yellow_8; fcell-10-1020490.nxml--Yellow_8

Genes (10): POU5F1, ZNF581, HMGA1, BATF3, GTF3A, MBD3, ZNF764, ZNF511, ZNF592, TEAD4
Column: fcell-10-1020490.pdf-2-Turquoise_morula; fcell-10-1020490.nxml--Turquoise_morula

Genes (6): JUND, NRF1, REST, POU5F1, CTCF, ETS1
Column: DataSheet4.CSV--TF
Caption: Click here for additional data file

Paper: PMC9691860
